Gene lists read by software from the paper's tables and supplementary files (Rummagene). Names were converted to human gene symbols, whatever the organism studied; row order is not kept.

Genes (9): DRD2, KCNK2, OXT, AVPR1A, CREB1, CRH, BDNF, CRHR1, COMT
Column: supp_nsw103_scan-16-227-File003.docx-0-Gene
Caption: Supplementary Data

Paper: PMC5141955
